Paper: PMC12176741
Gene lists read by software from the paper's tables and supplementary files (Rummagene). Names were converted to human gene symbols, whatever the organism studied; row order is not kept.

Column: falgy-06-1598575.nxml-Table_2-Marker
Genes (8): ANPEP CCR3 CD164 CD63 CD69 ENPP3 IL3RA PTGDR2
